Gene lists read by software from the paper's tables and supplementary files (Rummagene). Names were converted to human gene symbols, whatever the organism studied; row order is not kept.

Genes (8): ANK2, CACNA1C, CACNA2D1, CACNB2, CALM1, CALM2, CALM3, CAMK2D
Column: mmc1.docx-0-AKAP9

Genes (8): CAV3, CHRM2, DES, DSC2, DSG2, DSP, FLNC, GJA1
Column: mmc1.docx-0-CASQ2

Genes (8): GJC1, GLA, HCN4, JUP, KCNA5, KCND3, KCNE1, KCNE2
Column: mmc1.docx-0-GJA5

Genes (8): KCNE4, KCNE5, KCNH2, KCNIP2, KCNJ2, KCNJ3, KCNJ5, KCNJ8
Column: mmc1.docx-0-KCNE3

Genes (8): KCNQ1, LMNA, MYBPC3, MYH6, NKX2-5, PKP2, PRKAG2, RYR2
Column: mmc1.docx-0-KCNN2

Genes (7): SCN1B, SCN2B, SCN3B, SCN4B, SCN5A, SLC4A3, SLC8A1
Column: mmc1.docx-0-SCN10A

Genes (7): TBX5, TCAP, TECRL, TMEM168, TMEM43, TRDN, TRPM4
Column: mmc1.docx-0-SNTA1

Paper: PMC11096932
